Paper: PMC6612116
Source: Rummagene, which extracts columns of genes from supplementary tables. Genes are given as human symbols even where the study used another organism, and not in the table's order.

Column: 12883_2019_1387_MOESM1_ESM.docx-1-Gene
Caption: Whole Exome Sequencing (WES) analysis was performed for the proband, where approximately 37 Mb (2**1**)  Table S1. Whole Exome Sequencing statistical analysis. Table S2. Reminder heterozygous variants after exclusion phenotype unrelated variants. Table S3. Reminder homozygous variants after exclusion phenotype unrelated variants. (DOCX 32 kb)
Genes (15): PRKRA, DYSF, ATP7B, RBM8A, TTN, CPS1, GTPBP3, WNT5A, KIF1A, LRP2, ALDH5A1, POLG, PNKD, TNNT1, PLEKHG5

Column: 12883_2019_1387_MOESM1_ESM.docx-2-Gene
Genes (13): MYH14, TICAM1, RAF1, FECH, NDUFAF6, PDHB, WDR81, GPX1, CACNA1A, FRG1, CACNA1H, HTT, CTDP1

Column: 12883_2019_1387_MOESM1_ESM.docx-3-Gene
Genes (6): FOXP3, ABCD1, TTC21B, SYN1, ALMS1, XBP1

Column: 12883_2019_1387_MOESM1_ESM.docx-4-Gene
Genes (12): HADHB, ALMS1, ATXN3, RECQL4, COL4A2, SETBP1, PRICKLE1, CD207, DDHD1, CACNA1H, SLC37A4, ISCA2

Column: 12883_2019_1387_MOESM1_ESM.docx-5-Gene
Genes (8): AR, ALG9, NEFL, COL18A1, ALOX5AP, ARX, JRK, CNTNAP4
